Gene lists read by software from the paper's tables and supplementary files (Rummagene). Names were converted to human gene symbols, whatever the organism studied; row order is not kept.

Genes (9): SCN2A, SCN10A, SCN9A, SCN11A, SCN5A, SCN1A, SCN4A, SCN8A, SCN3A
Column: biomedicines-13-02078.nxml-Table_2-Human_Gene

Paper: PMC12467315
